Paper: PMC11479774
Source: Rummagene, which extracts columns of genes from supplementary tables. Genes are given as human symbols even where the study used another organism, and not in the table's order.

Column: CIN2022-7372984.nxml-Table_4-Functions; CIN2022-7372984.nxml-Table_6-Function
Genes (10): ATP5PF, F10, F11, F12, F2, F3, F5, F7, F8, F9
